Paper: PMC13754600 (part 7 of 10)
Gene lists read by software from the paper's tables and supplementary files (Rummagene). Names were converted to human gene symbols, whatever the organism studied; row order is not kept.

Column: 43587_2026_1247_MOESM4_ESM.xlsx-Markers_per_vascbed_all_tissues-Unnamed_185
Genes (1768): ARL4A WDFY1 LAMA5 BRD2 PURA CD46 PPARG PLA2G4A PIM3 RIN3 RNF144B CSRP2 IER5 NBAS BCR CA5B CHD4 IFRD1 HLA-DPA1 CCDC68 HIP1R ATF2 PPP3R1 LAMA3 PTEN MYO15B RAI14 CNDP2 ETS1 SOX4 GLG1 OST4 KIDINS220 ZC3HAV1 PDZD2 ARPP19 ASPH KITLG SNRPF GNB1 UIMC1 EBPL PLXDC2 RNASE11 TMTC2 NUFIP2 PTPRJ ZFR MGAT4A DOCK9 OCIAD2 TM4SF1 YBX3 MYO1D SPNS2 MYO1C DDT FOXO1 MET ARL6IP5 ZFP36L1 CPSF6 IFT25 TMEM35B INSR EML1 HERC4 ZCCHC14 ABCG1 SH3BGRL2 UBR5 OSMR ATXN10 TSC22D3 PCNX1 TCF12 EMP2 LRRC8A SELENOW PPP1R10 RSL1D1 FNIP2 AHI1 ZEB2 LY96 MBD5 RHOA NDUFB7 STAT5B EBF1 NLRP1 IFIT3 TAF1 SEC31A PPA1 KDM2A PAWR HNRNPF IGBP1 MNAT1 SYNPO FKBP1A HK1 STAT1 LAMP1 FAM135A CTTNBP2 SHB NEDD9 GON4L FOXN2 STX12 PECAM1 RICTOR IL32 ATAD2B ATP1A1 MTURN PSAP MYRIP ABL2 ELOC CYLD USP24 LY6E CCDC3 CCAR1 CREM ARHGAP31 PCMTD1 MEF2A SLC3A2 PAM TMSB10 SELE DIAPH2 MYL12A TPRKB GALNT10 ARFGEF2 FBXO10 PREX2 TLK1 DYNLL1 CARD8 R3HDM2 CCDC186 TDRD3 SND1 ARAP2 PUM2 DOCK6 PSMB6 COX20 MLKL SOX18 COP1 BAIAP2 KAT2B RAPGEF5 NDRG1 USP48 CSNK1G3 CCDC6 CLASP2 LRRC32 NDUFC2 NEBL POLE4 UQCRQ PLIN2 RAB7A MAT2A BMX CCND1 IFI44 ITGA6 GADD45A HINT1 ITCH FLI1 PRKX AKAP12 ATP8A1 DBI LIMCH1 MYH10 NCOR1 TDRP JAZF1 KDM4C GATAD2B PTK2 EPN2 ELN SELENOM ATOH8 FOSL2 GMFG TGM2 PITPNC1 ELMO1 PDE10A CCNY FBN1 KLF11 HIPK2 ARL17B ATP5F1E SEMA6B TCEAL4 SH3D19 ITPR1 CHSY1 ANXA5 CXCL2 SOX17 EEF2 GOLPH3 UAP1 ZRANB2 PCDH11X CREB5 PRNP MYEF2 EGR1 TENT2 SLMAP SMAD3 WNK1 MAPK14 MGAT1 PPM1D GSN APOLD1 SLC25A29 ANP32B PRKAG2 USP53 FILIP1L TNRC6B EIF4G3 GABARAPL2 PCF11 CD34 MYL9 VEGFC COL8A1 IGFBP7 ZSWIM6 ASCC3 IKBKB PXDN NPC2 HLA-DRA RAB27A CEMIP2 PPDPF CCDC85A CTNNA1 CTSH GPBP1L1 LGALS1 EXOC6B RABGAP1 MAP4K3 PROCR ST6GALNAC3 SCAF8 MAPKAP1 SULF2 SNED1 TMEM245 ERO1B TTC28 TJP1 MXD4 FGD4 UACA ADAMTS6 PTPN4 CALD1 NPEPPS SFT2D2 ARGLU1 RFTN1 UBB SH3RF2 POLR2A RNASE1 SQSTM1 ADIRF RABAC1 STOM ZFYVE21 MLLT3 ARHGEF3 PTPN14 DDX21 PLEC SLC44A1 ASS1 SPG7 ITM2A TRIO PALMD MAGI1 EDN1 CBLB CPEB4 CPVL TAOK1 CMIP UQCRH HDAC8 KCNMB4 HMCN1 DLGAP1 DYM TNFRSF1A SHPRH PACS2 MSI2 PPIC LTBP3 SPATA13 DPP8 ACTG1 UBR3 SIPA1L1 RBM33 CYYR1 SAMD12 PKD2 CEP68 ELK4 FRMD4A PACSIN2 REEP5 TMED9 ID2 SNX13 FAT4 BCAP29 GJA1 RBM6 TBL1X RAPGEF3 ACE ACACB IFI6 ACTN1 BMP6 RSRC1 YBX1 FBLN5 NRN1 SRGAP2 RIMKLB CLIC4 NOP53 TIAM1 TXN RAMP3 RUFY3 WDR33 GABARAP IFIH1 PPP3CC ARHGAP29 FIP1L1 TCEAL9 ZKSCAN1 MBNL2 BTBD9 FAM171A1 UGCG F11R PRKCH S100A13 ARID5B SETD5 RFX2 ANXA3 NR3C2 CD74 CEBPD ATP13A3 HIP1 RHOU ADD3 SH3BP5 LTBP4 UXT OSBPL1A PLCB4 PIAS1 SSH1 KCTD12 PTBP2 ST13 MYO9B STK38L CCNL2 HLF SCARB1 HSPA1B MYC DIP2B FAF1 LRBA HECW2 ADAM10 ZNF91 THADA BCL2L1 AKR1C3 PPP6R2 MED13L CNTLN MYO6 ARIH1 SMDT1 SPECC1 TSC22D1 ATXN2 GIGYF2 RNF138 TBC1D9 HBEGF GNA14 TEAD1 PPP1R21 ZDHHC17 YES1 ASXL1 ATE1 KIAA1671 DLG1 RALGDS ARHGEF2 TCF4 HLA-DRB1 HSP90AB1 MCC TPM3 KIF5B FGF2 YWHAQ ARAP3 RERE KLF4 MGMT MECOM CMTM6 ADAMTSL1 MAML3 NNMT CYBRD1 GALNT1 RGL1 TOX MSRB3 COMMD6 SUN1 RFX3 UBR2 EIF2AK4 ERF MCFD2 TARBP1 IGFBP4 SYNJ2 ZNF704 RB1 FAM120B AAMDC STX8 WLS LRCH1 ZCCHC7 THOC2 MID1 PRMT2 RBBP6 ARHGEF10 LIMA1 RAPGEF1 TUBB DOCK1 DENND3 SHROOM1 FCHSD2 ZFPM2 F8 SFMBT2 NAV3 MARCKSL1 BTN3A2 RSU1 MDK GADD45B ARHGAP26 EIF2S2 SUMF1 MCUB VPS37B VCL TUBB6 CRBN PTMA FBXL20 CD55 TAGLN2 ARL6IP1 UPK1A PLEKHA7 SLCO3A1 SWAP70 IL13RA1 PIK3R3 CRIM1 RSL24D1 METTL15 SMAP1 CD81 LATS2 WWOX SEC11C TNRC18 SMAD2 XPO1 NFE2L2 CTSO PICALM TIE1 NSA2 LONP2 CTDSPL CHD6 GMDS VPS13B SPEN VOPP1 TPM1 ADGRF5 ZNF609 PDE8A NR5A2 ITGA1 CPD GPRC5B ST6GAL1 VPS13C PPP2R5A KIAA1328 SLC1A1 HEY2 EHBP1 WDPCP ANO2 MAP3K20 PFDN5 BZW2 EDIL3 ESAM BTBD1 DCAF6 CEP85L MYH9 ARL2BP HSPH1 TNXB FNDC3B ITGA9 EGFR ZMYM4 ZFHX3 PSMA6 EPAS1 MICU1 SERTAD1 LRMDA CASD1 AP3B1 WWP1 FLT1 PARVA MYLIP TMEM43 AFAP1L1 LIMS1 EHD2 TSPO PKP4 SMIM14 CYB5R3 KIF1B COMT UBE4B RPRD2 IL6ST NEK7 NFIX ETNK1 PARD3 ZDHHC21 GTF2B PALLD FGL2 NFIB HERC2 MAP3K11 GNAL NACA TBC1D1 CDC42EP3 MON2 CFI RELB TM7SF3 PPP6R3 SYNE2 EEF2K CTR9 TOX2 LTBP1 LRIG3 TRAM1 SESTD1 IL4R OTUD4 USP9X ATP5MG UTRN TMEM184B EIF4B DCLK2 CTSC BACH2 DENND6A SUN2 TBC1D4 LPCAT2 POMP ITGB5 CDC14A SOS1 RAD51B COMMD10 RTF2 CRIP2 DUSP6 ATXN3 SMIM26 TNFSF10 PDLIM1 LDHB MIDN CRADD APOL3 EIF3D UBAC2 AHCTF1 VTI1A ZDHHC2 ARHGAP5 ELOVL5 TRMT112 CDR2 CLIC5 HGSNAT ANKRD36C COL18A1 PPA2 NKAIN2 TGFB1 PDE2A SHROOM4 MEF2C EIF2AK2 HERC1 MVB12B KMT5B CELF1 BACE2 SLC16A7 SECISBP2L CFH CALCRL FNBP1 KLK10 OLFM1 STEAP2 ATP10D SVIL MATN2 NRP2 NLRC5 RELL1 TLL1 STMN1 CALM1 ZNF638 SLC25A13 CTNND1 RBM26 ROBO4 LTBR MAP3K1 ERCC1 TIMP3 SLC4A7 GBE1 NPM1 RNF125 HMGCS1 SYBU EFNB2 KANK3 SNTG2 STARD3NL HSPA8 JAG1 UBE3C TMOD1 CHCHD3 INSIG1 ST8SIA6 MMP16 GALM SP110 ARID2 SPIN1 NOSTRIN SORBS2 WNT5B SNCG RBM8A ACSL3 GPCPD1 NFKBIA NDST1 EXT1 MMRN2 SAMHD1 TUSC3 EPHA4 ZMYND8 CD63 PKIG TCIM AFDN LAMP2 OGA RASGRF2 RNF19A FAM107B EPB41L3 NAPA IMMP2L TEX14 PELI1 DISC1 SEMA3G KDM6A ITFG1 ABHD5 SUCLG2 WDFY3 HLA-DPB1 MGP FSTL1 CCDC80 HSPA1A RGCC TPST2 PACS1 RBMS3 DHRS7 PODXL ATP6V0E1 SDCBP GCNT2 CEP350 PNRC2 BST2 DIS3L2 RFLNB LMO2 TBC1D5 CREBBP CD9 VPS29 AASS ADGRL2 COX5B LMBR1 STK24 SELP NR2F2 CSRNP1 LIMS2 TPD52L1 TMCC3 AMD1 TMCC1 TLN2 CHMP4B CALU PNP SECISBP2 BTF3 SULF1 NR4A1 PLS3 ABCG2 APPBP2 CAV1 MTUS1 RCOR1 EFNA5 CFAP36 NANS IFITM1 HSPA5 NDUFA3 PSPC1 PODXL2 TMEM47 ENPP2 C8orf33 TMX4 ACVRL1 HSD17B12 GOLGA8A HHAT PTGIS SOX13 PEBP1 SERTAD2 MYOF WWC3 AFF4 SETD2 PARVB BIRC6 ANO6 IRAK3 NEURL1B ALDH2 IFI16 ZNF721 COX7A1 CAVIN1 PTPRM ZNF608 PLEKHG1 LUC7L3 FYN DDX17 RRAS TMEM255B GNA13 ANKRD28 CNOT6L LTC4S CARMIL1 EPB41L2 FLNA SERPINB6 NUMB KLF3 DDIT4 CD58 CLEC14A EHMT1 NSD3 ATP6AP2 PTPRG TNRC6A TUT4 CDH5 EFNA1 ITGAV SMARCA2 OPHN1 ATF7IP AIF1L HIF1A MAST4 NSUN6 RDX EEPD1 ISG15 GNAS TBC1D22A TCF7L2 LOXL2 NUAK1 MIB1 AGTPBP1 SIPA1L2 GLIS3 MYO1B MALT1 MAP2 PDGFB NFATC3 COL15A1 CDKN1B RBMS2 EIF3F EFR3A AFTPH CXCL12 SIRT1 GJA5 MDFIC ARID5A SPRED2 ARFGEF1 SSBP4 MYL12B HMBOX1 RBP7 TIMP1 SORT1 GZMM FBXO31 RND3 SH3PXD2B TNRC6C RASGRP3 GNAQ EIF3G JUN TMTC1 ASAP2 HEXIM1 ROR1 RGS3 CYCS PLD1 SERINC5 FOXJ3 CACNA2D1 SLC20A1 EXOC6 NFIA CADPS2 DUSP1 NCOA2 CTBP2 TMEM181 HERPUD1 VAMP3 B4GALT1 INPP4B OPTN PXDC1 SLC2A3 RYBP NEMF NUPR1 L3MBTL4 PHACTR1 TMEM131 CCDC88A GPATCH8 SRP14 SMG6 ABLIM1 NCOA3 KANK1 GRK5 GUK1 JAG2 UGP2 SASH1 FAM107A USP36 ANKRD36 ATL2 POLK CHMP2A SLC44A2 LDLRAD4 DSTN RIPOR2 CHD7 AFAP1L2 VPS54 TRPM7 RBFOX2 ZBTB16 PRDM16 CRIP1 SH3RF3 MLLT10 FCGRT TSC22D2 PARP9 PSIP1 NCKAP1 DGKE CYTH1 COG5 KCNN3 ZNF532 FER EDNRB LIMK2 ZNRF3 CDK14 RREB1 SUPT5H SHC1 SINHCAF CAPZA2 ARLN CDYL NUDT4 ARID4B UPP1 SNX29 S100A6 LSM14A NDFIP1 CSRP1 MXRA7 WAC EEF1B2 PRKD2 DST MAML2 DNAJB4 FN1 IFI27 KANSL1 HOXD9 YAP1 EVI5 PIK3CB FAM3C WWP2 TACR1 FDPS PGRMC2 STRN3 SCP2 ACTN4 ARL13B ATP2A3 MARCKS EPS8 SIN3A CARHSP1 DHRS3 ZFP36L2 GATA6 CCL14 SH3BGRL3 DLX2 NEDD4L SPTAN1 EMP3 PDLIM3 SPECC1L ABR ITPKC DENND5B RAPGEF2 IFI44L KLF6 EXOC2 CAMK2D ZDHHC14 PKM LNX1 MIF SH3GLB1 RC3H2 LRCH3 KDR NFIL3 KLHL2 SH3RF1 ABLIM3 ARHGAP17 ARHGAP18 MFHAS1 EIF1 TM4SF18 QKI MARK3 TSPAN9 PPP1CB NSD1 RALGAPB VIM RAMP2 LPP ATF6 BCAP31 GSTK1 GHR CCDC47 KLF12 FBXL7 EIF4A3 FBXW11 COTL1 ADAMTS1 DYSF GPX3 PDLIM5 DUSP23 PRMT1 CTNNAL1 FGD5 LEF1 PLCB1 ADAM15 MYO18A FBL BCAR3 ZNFX1 SERPINB1 QSOX1 INTS6 ZBTB38 PHC3 CEP112 CCPG1 PRKAR2A VCAM1 ITGA5 DIP2C ECE1 ADK PLCG2 TGFBR3 PSME2 GUCY1B1 NOD1 ANKIB1 ANXA2 KRT10 TMED10 IFNAR2 IGFBP3 SSTR1 MOB3B GNS STXBP6 NTN4 SNX14 FKBP9 ARRDC3 PTPN12 ARHGEF7 STARD9 SLC25A5 GATAD2A ZHX3 FARP1 SBF2 BTG2 PLEKHG2 TNFRSF10D BGN CDKAL1 SMAD1 RCN2 EPB41L4A SUSD6 LSM7 CGNL1 NR4A2 FZD6 APC PDCD4 PRSS23 ALKBH7 PRDX6 HES4 ERP29 USO1 SOCS3 EIF3E COL4A1 PCDH17 GPM6A BBS9 PRKAR1A FRY VWA1 TRAPPC9 RNF216 PDE7B NES FARS2 CDH13 SIK3 LDHA RYK NAV1 DOCK11 BRWD1 CAMK1D C11orf96 GINM1 PHACTR4 ZFP36 COMMD1 TBCD ZNF280D VPS13D ABCC4 ATP1B3 DECR1 PPP1R13B ATP6V0C PDGFD GNG12 CRYBG3 LRRC1 CD2AP IDI1 DICER1 LDB2 CCDC88C PMEPA1 TEK BCL10 CDK13 CALM3 DRAM1 TRA2B RBPMS ZNF407 PRELID2 GLUD1 HSPG2 AKAP13 CNN3 CNTNAP3B KDSR PKN3 NAMPT DLL4 SCFD1 LAMB1 KALRN NOTCH4 SRGN FTO SENP7 NAALADL2 ENTPD1 TBCB UBE2Q2 LYST CMTM8 PTTG1IP ANKRD29 DLGAP4 TNFRSF1B ARL6IP4 FBXO21 PARP14 HOXD3 CDKN1A PRKACB ATP8B1 DGKH RHOC FCHO2 CPQ TRIM2 PBX1 HECTD4 DEPTOR APBB2 PCMTD2 NFATC2 SPPL3 MDM4 SNX25 CSTB BIRC2 LDLR COA1 PLXNA2 CD151 HSPD1 HS6ST1 SNX9 RAC1 CLIP1 GTF2I MAGI3 GRB10 PXN S100A10 NCALD TUBB4B TM6SF1 PTPRB TGFBR2 ICA1 ABCC1 NPR3 TLE1 RALGAPA1 SCFD2 FUT8 MICAL3 TMEM135 MPZL2 APLP2 ABCB1 LRRFIP2 SLC12A2 TFPI HRH1 RUNDC3B CLU RABGAP1L ZDHHC20 EFCAB14 TP53BP2 IST1 BICD1 PDE3A DDX60L SPRY1 SREBF2 COX5A NDUFB11 CACHD1 USP54 MLF1 FMNL2 NF1 VWF IER5L SDCCAG8 MAP4 ARL5A PPP1R16B CHIC2 SH3BP4 ITPKB HSPE1 CHRM3 COL4A2 CYSTM1 PLLP ULK4 EXOC4 MAP2K5 STAU2 SPTBN1 ITM2B KLF10 IL33 FBXO34 SNRPE MPDZ CTSZ REV3L GIPC2 S1PR1 LRIG1 TTC1 SKI ERC1 PTK2B AHCYL2 CLASP1 LCORL SNTB2 SEMA6A TNKS CLEC2B FLNB KIF13B HDAC9 UVRAG FOS HSPB1 ITGB1 LRP5 NSMCE2 ZHX2 RHOB RUNX1T1 MEIS2 BABAM2 ZYX GSE1 PIK3R1 WWC2 BANF1 ADD1 CNTNAP3 ARHGEF12 SMURF2 ID1 ELOVL7 IVNS1ABP IRF9 DPH6 PTMS SOX5 SEC14L1 ZFAND6 IGF1R IER2 ABI3BP ZNF148 TLN1 TIMP2 NBEAL1 XRN1 DACH1 LRRC8C GBP4 MLEC MXI1 BTNL9 YPEL5 CPT1A NCK1 YTHDC2 FBXL17 CREB3L2 FKBP8 EHD4 TNS1 KLC1 TMEM50B CLSTN1 MTHFD1L CCSER1 HDAC7 ELF2 PCCA CLDN5 GLUL PAN3 NOS1AP DDX3X ARID1B SHE AZIN1 CTTNBP2NL FBLIM1 PLPP1 MAN1A1 ZBTB20 VPS53 NAV2 RCAN2 ADAMTS9 ICAM1 ZNF366 DNAJA1 ANO10 PLPP3 ODC1 PRKD1 GCC2 ATXN1 CLEC3B STC1 SAMD4A IGF2R TM9SF2 HIPK3 ANKRD11 KIF13A ICAM2 PIK3C2B MAOA MFGE8 PINK1 SCMH1 F2R RACK1 CSGALNACT1 LUZP1 TCF7L1 RIN2 ITSN2 DGLUCY CPXM2 MAPK3 GNAI2 R3HDM1 TRIM33 PTPRK AAK1 THBS1 EIF3I ITPRIP ATF3 PRKN ARL15 JUNB FOSB ADIPOR2 CELF2 JCAD HEG1 MPRIP RYR3 AKT3 MERTK ACKR1 INPP1 NOP10 MYADM UFC1 FGF13 PPP1R9A DAB2IP NBEA USP6NL SYT11 EEA1 YWHAH TES GAS6 SERPINE2 ATG7 BCAS3 PTGS2 PMP22 CUL5 XAF1 GUCY1A1 CLTB ZNF521 WSB1 DYNC1I2 NPTN FAM13C EMCN IL1R1 SPTLC2 PFDN2 CLEC1A SPIDR DDX60 BORCS7 INVS THSD7A KDM3A SLC25A25 CDK17 DIP2A ARMH4 RNF122 BAZ2B ARL5B CDK19 NPAS3 JARID2 PLSCR4 SELENON ARID1A PITPNM2 YIPF4 PTPRE PTPRA RNF115 RNASEK TSPAN18 POLR2L TGOLN2 GIMAP8 MMP28 GAB2 GFOD1 KCNJ2 PHLPP1 BAZ1A RASAL2 HLA-DQB1 CD47 SMAD6 TRPC4AP BMP2K BEX3 GIMAP4 RAPH1 SYNE1 FHL1 PHF14 SAT1 ADAM17 AGFG1 PGM5 CAV2 FKBP5 HES1 SNRK SLC38A2 CCDC50 MPPED2 UBE2G1 SOCS2 FOXC1 SGK1 GABARAPL1 CCND3 KIAA1217 CNST NCOA7 THSD4 TRAK1 COX17 XPR1 UBE2J1 FGD6 STIM2 TMEM88 MMRN1 TTC17 KLHL5 TMEM204 ANXA1 HSD17B4 CDC42BPA TANC2 CDK6 CST3 MX1 CARD16 NRP1 FBLN2 ROBO1 ITPR2 DAPK1 MCL1 KLF7 SPARC ATP5PF PREX1 CPE AP2S1 HLA-DRB5 USP33 FRMD4B TIPARP MECP2 PCSK5 EPS15 ADAMTS5 CNKSR3 DNAJB1 NR3C1 PRCP FAM241A ESYT2 TMEM87B DYNC2H1 ZNF462 TSPAN2 HLA-DQA1 TSPAN14 DYRK1A PDK4 PHKB NFKB1 GOLIM4 MCF2L ZMYM2 CCNI SHANK3 CD320 PLAT DAP PRPF6 TRIB1 LRP6 TPST1 TRIM69 MFSD6 GIMAP5 ZNF385D HPCAL1 ALCAM SCML1 POLG2 FAM193A GALNT18 CD93 HIF3A MAGT1 IFNGR1 CDC50A IKBIP PSMD7 SETBP1 MT1E MAGI2 WDR70 IDS XBP1 CYTH3 PHF21A NDUFA13 SMYD3 TFDP2 AR RAB8B GYPC MYO5C ENY2 AGAP1 INPP5D SYT1 AUTS2 DEPP1 ADARB1 PLVAP CD109 ZMIZ1 CCSER2 NAA10 ATP5ME MRPL33 SH2D3C DNM3 LIFR MGLL CRTAP FOXN3 HLA-E WDR7 TACC1 AUH TTC3 FRYL TMEM70 ZBTB46 SYNPO2 REEP3 COBLL1 TOMM7 PNPLA2 ATP9B GAPDH TSPAN13 LAP3 CTNNB1 LITAF ENAH CX3CL1 DENND1A DOC2B TAF7 FEZ2 SKIL

Column: 43587_2026_1247_MOESM4_ESM.xlsx-Ranked_artery_genes-Unnamed_1; 43587_2026_1247_MOESM9_ESM.xlsx-Fig_1e-Unnamed_1
Genes (727): SH3RF2 OSBPL3 AZIN1 CYB561 TLN2 ATP10A XKR6 ROR1 NIBAN1 KPNA2 PLCB1 FBN1 SSTR1 EGR1 PEX3 RHOB TNFRSF19 TOX KLF5 FGF2 CD44 HS6ST1 PDE4B BGN ABCD3 MX1 SLC12A2 GADD45B COL8A1 CLDN14 CPM ST8SIA6 TIMP3 TNFSF9 DUSP5 NTN1 SOCS2 ENPP2 CDC14B SYNPO SELENOW THBS1 CASTOR1 LSR SAP30 CD58 ELN SEPHS2 EDN1 SAMD12 PGM2L1 MAP4 FAM135A GBE1 EFNB2 MEIS2 SLCO4A1 PI16 BTG2 ICAM2 PDE10A IL11RA NRARP CXCL3 BIRC3 EMP1 TMEM47 ARHGAP24 TACR1 ARHGAP4 ID4 NPTX2 NBEAL2 ELOVL7 EPHA4 NKAIN2 CDK14 SIPA1L2 NES LMCD1 PTP4A3 WIPF3 CLDN10 TRIM2 SMAD6 CA8 MAP2 EPB41L5 EGR3 HSPG2 WNT2B GPX3 MB21D2 TSPO ULK4 CAVIN2 PLA2G5 ZNF331 STC1 SPECC1 SOS1 CABLES1 CCDC88C PTPRG TFPI CFAP36 MYO5A MOB3B FBLIM1 PLCG2 LYPD6B ABCB1 GJA5 DGKI LRG1 PELI1 ARHGAP20 SORT1 GMDS HEG1 SLC4A4 ANKRD28 ARL5B LAMA2 SNCAIP SULF1 ADAMTSL1 FGF18 NAV1 PROCR OMD MT1A DEDD2 SRPX DUSP2 CSRNP1 THY1 CSMD1 HSPA2 GPIHBP1 PLPP2 DKK2 ANKRD33B ITGA9 TMEM131L TAFA5 MGP IGFBP3 HRH1 JUNB CLMN CTDSPL TBC1D1 CYBRD1 RIPOR2 NEK7 ITSN2 SHROOM1 GRB14 MFGE8 NRXN1 CFH ATP8A1 COBLL1 SYN3 NUDT14 PAPSS2 RAMP2 SLC26A2 SSUH2 FKBP9 SLC60A1 HSPB1 NUDT4 PREX2 PBX2 RBP7 KCTD16 COL21A1 SLC16A14 BACH2 PUS7 B3GALNT1 NEDD4L LIMK2 TRABD2A LYST KCNN3 TMEM63A SOX6 TTC7A ALKBH2 OCIAD2 MYO1E HERC5 STMN1 NTNG1 IFITM1 STK33 CMSS1 RASGRF2 GPR176 RUNDC3B JAG1 ITPR1 BOD1 PLCL1 AKR1C2 TIPARP GUCY1A1 EMB PDE3A KIAA1549L ATF3 LAPTM5 CD109 CHD3 MPZL2 NOTCH4 TMEM178A TMC7 USP54 GCNT2 C19orf33 MYO1D ARSJ MYEF2 TTC13 STK38L ATP13A3 TANC2 SCN2A PPP1R14A TC2N RNF122 CEBPB FGFR3 USP53 TM4SF1 CAP2 AMD1 SERPINE2 CNTNAP3 BDKRB1 CX3CL1 MYO5C PLCB4 SLC39A8 HEY1 ARFGEF2 FGL2 ORAI1 PDZD2 CD200 FAM124B IDO1 PDZRN3 TMEM64 PCDH11X ARL15 LDB2 ABCB9 ERC1 SYT15 STEAP1B NNMT CXCL12 SRP14 OXNAD1 ATP10D PPP1R9A TGM2 VCL CEP68 IFI6 CYP26B1 RELN OTUD7B CHST3 DDAH1 CYP1A1 SEL1L3 PLXNA4 SYT1 PCDH11Y CSGALNACT1 JAG2 PTGER4 UTRN KCNJ2 SCIN LTBP1 ABI3BP PDCD4 RASD1 DUSP4 PAQR5 APCDD1L GLUL PLD1 DMKN ANKRD37 KCNMB4 SNX18 EXOC6 PLA2G4A BCR NRG3 NAV3 ANOS1 CHL1 CAMK1D IFI44L ARNT2 SPTLC3 GASK1B NR4A1 TUSC1 SERPINE1 NHSL1 GFOD1 CD34 ALCAM MECOM CAVIN3 CFAP54 VMP1 BCL2L14 BCAS2 SYT11 TSPAN2 HOMER2 SOX5 CCN1 LCP2 PPP1R3B TMEM233 PTPN13 CD53 CLEC14A RRAD THSD4 EVA1C NTRK2 DEPP1 EBF1 MAFB PTPRJ SIDT1 CDC42BPA DYNLT3 MMP28 GIPC2 DIXDC1 WLS RBMS3 NKX3-1 ADAM9 GSN HSP90AA1 TIFA HMCN2 CHIC2 S100A6 PODXL UNC5B SFR1 DCLK1 BTNL9 ARRDC3 IFI44 PTPRE GRPEL2 PIK3C2B FBXL7 ARAP2 HDDC3 ANKRD29 SNED1 SOX13 HEY2 KLF12 NDRG4 RRAS TSPAN6 TMEM88 CLCF1 TNFRSF8 KCTD12 GADD45G DIPK1B RNF144B TSHZ2 CITED4 NOS1 ADRA2C PDGFD MSRB3 PDE4D SLC44A5 GMNN OCLN RFTN1 FAM89A SLC11A2 CACNA2D1 DLL4 LPCAT2 MSN BCL6 AKR1B1 EHBP1L1 CYP1B1 MYL9 GPM6B NPNT CHN2 CCN2 SULT1B1 ELMO1 MTHFD1L FHL2 SYNJ2 WDR35 TPM2 ITPR2 ARHGEF28 PRDM1 BCAM VEGFC PTGS2 ACE NTHL1 ABCA1 FAM124A PLLP NAV2 IFI27L2 NUP160 SLPI PTPN14 CRIM1 PCSK5 SH3RF1 FAM107A PARD3B SEMA7A EPHA3 USP6NL TXNIP PKIG HSPH1 IRF6 PCDH7 TP53I11 ASRGL1 PHLDA1 DMD CERCAM PIK3R3 TUSC3 MTUS1 ADAM15 CCDC3 ARID5A GPRC5A ZEB2 RARG DHH CDA USHBP1 ITGAV EGFL8 GCHFR CKB TMEM120A CP DNAJB4 CD55 RAPGEF1 FILIP1 GAS6 RAP2A ABCC4 PLS3 IL33 BAALC CXCL1 ANXA3 ARHGEF3 ATP2A3 ITGB4 GATA6 PFN2 LAMA3 TOX2 EEPD1 GATA2 ANGPTL4 PDE3B S100A4 CARMIL1 MCTP1 TIMP4 ABLIM1 ABL2 BMP4 LTC4S PDLIM3 FUT8 ADAMTS6 PALMD NOMO2 CXCL2 CLU SAMD4A GADD45A ASS1 AIF1L KCTD10 CLIC3 NEBL STX11 KIF13B LGR4 TMOD1 CCL8 ATP8B1 SERPING1 CCL2 GALNT13 COL5A2 CC2D2B GLIPR2 MERTK INHBB EMP3 SRGN ART4 HMCN1 EGFL7 MVB12B PLAC9 LINGO1 VIM SCMH1 BEX3 ADAMTS9 GNAL TCF7L1 LMO2 THSD7A TNFAIP8 GULP1 NAA38 SOX17 RARB GJA4 SORBS2 IKZF2 NOS1AP PRKX ZFP36 CALN1 F2R IQCK GAREM1 TRDN MRC2 PNMT CDC50A SWAP70 NPR3 TCN2 SLC6A6 LIMA1 AKAP13 PTGIS SOCS3 CDKN2AIP VEGFA PALLD SLC35F2 SGMS2 CHRM3 SULF2 ZNF410 TMTC1 LEPR ACACB LPP CPAMD8 FBLN2 AFAP1L2 FLNB SLC7A11 COL4A1 BMP6 TM6SF1 MAP4K3 GAB2 KRT19 CDH13 JADE1 MMRN2 NR4A2 PLXDC2 CGNL1 HTR4 HES4 BHLHE40 HSD17B12 PPP1CB PLAUR SLC7A2 BMPER FAM20A LTBP4 IGFBP2 PLPP1 QTMAN TEAD4 NFIL3 HIP1R SCN11A CCDC85A SEMA3G CD74 MLLT3 EPS8 BMX ALPL EGR2 AR COL4A2 DUSP8 LGALS3BP STEAP2 ITGA5 CLDN5 PDLIM5 SH3PXD2B ENPP4 CCN3 FRMD4B MPPED2 LRRK2 JMJD1C ATP1A1 RND1 MET ARHGEF37 SPOCK1 PLEC AGPAT1 CRIP1 PDGFB PTPRR TNFSF12 DAP LDLR CLEC3B SETBP1 FGF12 RBKS DST TRIM16 FBLN5 PLXNA2 RND3 PRND CPXM2 ITGA3 NLGN1 ADPRH FN1 GUCY1B1 ADAMTS1 CALD1 PIGA ARC TBC1D8 LONRF2 EFNA5 ATOH8 TLL1 ADD1 KYNU KCNT2 SLC45A4 IFIT3 THRB CLIC5 WNT5B FILIP1L TMEM100 ADGRF5 DIAPH2 DCUN1D3 PPM1D MARVELD2 ZNF664 MAST4 ENTPD1 FHL1 MYOF ITGA10 CPNE5 TPD52 VCAM1 PRDM16 PIP5K1B PSD3 EXT1 PREX1 SV2C ITPRID2 LRIG1 TNFRSF12A RASL11A SAT1 RNASE1 MAGI2 HINT2 CEP131 STEAP1 HSPA5

Column: 43587_2026_1247_MOESM4_ESM.xlsx-Ranked_angiogenic_genes-Unnamed_1; 43587_2026_1247_MOESM14_ESM.xlsx-Extended_Data_Fig_2e-Unnamed_1
Genes (516): RFLNB ZFAND2A HOPX GGH ADAMTS7 CHRM3 IVNS1ABP CREB5 PLOD1 DDIT3 PDE4B GJA1 COPRS PDGFA USP31 GABARAP SIPA1L2 MT1F INO80C GLIS2 EIF4EBP2 BAIAP2 SOX4 ITPKB JAG1 F2RL3 NFASC INSR SNAI2 SMTN ACSM3 NAV1 FLNB TUBA1A SH3TC1 COL4A1 C12orf75 GRAP CYP46A1 BAALC PITPNC1 DYNC1I1 THBS1 CCDC141 SHMT2 DEPTOR ACTB B3GAT3 CHST7 SRSF1 BTG1 LDHB KIF5C NID2 SESN3 GYPC ILK SMAD1 ZNF598 TGFB1I1 ESR1 DNAJA4 ODC1 FAM43A PCDH12 DNAJB1 SPRY4 MME SPINT2 EIF3C GRK5 FGF13 SLC2A6 JMJD8 TNK2 RASSF2 SYT11 MT1G PRSS23 AKR1C3 PRKG1 TRIM47 RHOU RHOB PTPA CD276 RHBDF2 MARCKSL1 UPF1 GHR SPARC PCBD1 HTRA1 UBTD1 CDC42EP2 MAP1S IER5L PXDN TTYH2 GAS2L3 MYLK CREG1 GRB10 U2AF1 KRT18 HMCN1 ARL4C FAM167B PCBP3 FOS SEMA7A MRPL11 KIF26B IRAG2 LYSMD2 FOSB APLN TCEAL8 GMFG NRP1 MMP14 CSRP2 GNG11 KLHL42 SRF TFPI2 PCSK6 LRRC8A VASP EFNA1 RGS19 FHOD1 PDGFB ATP8B1 SLC16A6 DHRS3 ARC SNCG P2RY8 CHST15 ITIH5 EIF4EBP1 SNN MARCKS CD34 VWA1 ENPP2 HSPH1 NES EIF2B2 B3GNT5 SH3RF3 CREB3L1 BAG3 KALRN PIK3IP1 PLAU CMTM3 GADD45A APOD NCOA7 SIRAL2 FHL1 RGCC VPS37A CYTL1 GNG2 NETO2 TRIM16 RHBDF1 GRPEL2 STRN4 ARL4A ALPL JUN ENTPD1 PKP1 ACSM2A CPM WDR72 CAV2 CYBA GDF15 INHBB TYMP EFEMP1 C1orf54 NLRC5 ANKRD9 USP13 MCF2L ZYX TPRG1L IL32 GALNT18 FSCN1 KITLG TUBB2A VAV3 NAV3 FAM89A JUNB CAMK2N1 KIRREL1 CDC42EP1 RNF7 ACKR3 VIM MLEC TM4SF18 ANGPT2 ST6GALNAC4 NLGN4Y CCND1 TAGLN TMOD2 RBP7 ZNF71 LNX1 GPRIN3 LDLRAD3 SOCS3 ACTG1 ANO2 ZNF710 DPYSL3 HTATIP2 EFNB1 ESM1 TUSC1 VCL RHPN1 SLC27A3 RASD1 ARHGEF28 SLC2A3 C2CD4B MSMO1 LXN FMNL3 VSIR FAM114A1 HSPG2 N4BP3 DIPK2B DRC11 FCN3 MYO1B TMC1 NEURL1B ADAM9 MYH9 LYVE1 TNFRSF4 CD82 COMMD8 TPM4 CRPPA CX3CL1 IL2RG IDO1 TSPAN13 TSPAN15 NOX4 AKR1C1 SLC52A2 CACYBP CA2 SLC2A9 PAFAH1B3 FGFR1 BTNL9 RERG DAB2 GIMAP6 VWF HSPB1 MEGF6 SLC43A2 GABRE ADM LY6H STK38L ISYNA1 PLK2 RANBP17 DNAJB4 CITED4 DAPK2 LAMB1 HEXIM1 NDST1 CTHRC1 ZFP36L2 OGFRL1 SRPX2 CCL2 RGL1 GADD45B PIM3 SH3BP5 PCDH1 CHD3 PRDX4 MAF SDC3 PGM2L1 DHX32 MAN2A1 NRP2 FABP5 DBN1 FBXO31 LGALS1 ZHX1 DGKD YWHAH ANKRD36C CETP TMCC3 TMPO EGR1 ADCY1 WDFY1 SMC4 FABP4 PDLIM5 ADAM19 FADS3 GPIHBP1 JUP ISG20 IFIT2 QPCT PPID PDGFD ASIC2 TNFRSF25 UBE2S SIK2 TP53I11 CD83 MAP3K6 AFAP1L1 DOK6 EIF3CL ARHGAP18 NR5A2 SNX9 BCL6B YWHAQ SYCP2L CITED2 COL15A1 SYNDIG1 DNASE1L3 IER5 FHL3 LOX RAB24 TGIF1 IGFBP7 PGF CD93 CXCR4 PRND EMID1 NTN4 PRKAR2B PALD1 TNF CAV1 FILIP1 PFKP APLNR BRD2 FKBP4 PNRC2 MMP2 VASH1 SPRY1 TIPE1 PRAG1 NUPR1 MYL9 WFS1 DACH1 LAMC1 RCSD1 DLL4 COL4A2 ABTB1 LOXHD1 CAMKK1 MCAM HES4 ZFP36 ZNF521 GABBR1 STC2 CA4 SLC7A8 EDN1 BNIP3 MARCHF3 GMFB TMEM150C ANAPC13 HSPD1 CNN2 GPANK1 GNG4 WDR1 SPSB1 SLCO2B1 ALDH1A3 GPX3 PLS3 VPS37C RBM38 STARD10 MGAT4B METTL4 MT1E KLF6 CD300LG CALD1 IGFBP3 ADGRE5 SERPINE1 PKP4 COTL1 BEX4 KRT8 CTNNAL1 STC1 LOXL2 KIT HOMER3 NQO1 WSCD1 SEMA6B TMEM233 PTGER4 COL18A1 HMGB2 RTN4 RGS3 CLEC4E TXNRD1 HERPUD1 NR1D1 NME4 TMEM140 LSS DCLK1 PDLIM4 CDK2AP1 PRDM1 PHLDA1 THBD SPRED1 GPRC5B GNAI2 IER2 CLDN5 SLC39A7 SFRP1 SOX18 ANXA6 SPARCL1 KCNJ15 COL5A1 HSP90AA1 MGLL P4HA2 CYP1A1 SERPINH1 CFAP20 ANGPTL2 KCNC4 COL6A2 GNG12 LAMA4 CHST1 SLC1A5 LIFR CPNE5 STK32B IGFBP2 PTH1R NCKIPSD MYADM IQGAP2 ISOC1 RASSF4 UBALD2 SLC5A12 SGCB COLGALT1 TNFRSF19 ACTN4 CTNNBIP1 INKA1 CALM1 TSPAN18 SLC17A1 GADD45G AQP3 ORAI2 MAFF S100A13 EXOSC4 AP1B1 RIC8A C6orf141
